Paper: PMC6886592
Gene lists read by software from the paper's tables and supplementary files (Rummagene). Names were converted to human gene symbols, whatever the organism studied; row order is not kept.

Column: dmso-12-2461.nxml--Unnamed_0
Caption: genetic features with both AT1D and T2D, although it is more similar to AT1D54–58 (**Table 1**)  Genes Associated Or Not Associated With SPIDDM Or LADAHLACTLA4PTPN22INSVitamin D receptorInterleukin 2 receptorTCF7L2ZMIZ1SH2B3PFKFB3TNFMHCHNFIASTAT4STATERBB3CLEC16ASMARCE1
Genes (14): TNF INS SH2B3 SMARCE1 HLA-C SOAT1 TCF7L2 PTPN22 ZMIZ1 PFKFB3 ERBB3 STAT4 CLEC16A CTLA4
